Paper: PMC3820929
Source: Rummagene, which extracts columns of genes from supplementary tables. Genes are given as human symbols even where the study used another organism, and not in the table's order.

Column: supp_M113.028563_mcp.M113.028563-4.xlsx-Phosphopeptides_SILAC2-Unnamed_5
Caption: Supplemental Data
Genes (76): ABHD10, ABLIM3, ADAM18, ADCYAP1R1, ADPGK, ANLN, BBS4, CCDC57, CCDC81, CCDC97, CDYL, CIT, CLIP1, COL20A1, COX7A2L, DCTN1, DHRS7C, DLGAP5, DNAH12, DOCK9, DSP, DYNC1I2, DYNC1LI1, EIF5B, ERCC6, FOXN4, FSIP2, GJB2, HMMR, HNRNPU, IGSF9B, INCENP, KIF11, KIF14, KIF18A, KIF18B, KIF20A, KIF22, KIFC1, LRRC42, MAP4, MAP7, MBD5, MND1, MROH6, MSH4, NCAPD3, NEB, NIM1K, NLRP2, NONO, NUMA1, NUSAP1, PDCD2L, PKP3, PRC1, PRORP, PRRC2B, RAD18, RAD23A, SACK1D, SCMH1, SLC6A17, SLC9A3, SMG7, TNS3, TPX2, TRAPPC8, TRIM28, TRPM6, TRPS1, TSGA10IP, ULBP2, UNKL, VCL, ZNF487
